Paper: PMC5579651
Gene lists read by software from the paper's tables and supplementary files (Rummagene). Names were converted to human gene symbols, whatever the organism studied; row order is not kept.

Column: nutrients-09-00858.nxml--Unnamed_0
Caption: The q-PCR data were processed by a ΔΔCT method. PCR primers are shown in **Table 1**  PCR primer pairsMouseKlothoreversePpargFfar4ActbHumanAXIN2LEF1RUNX2BMP4PPARGMYH11FFAR4GAPDH
Genes (8): PPARG, MYH11, RUNX2, GAPDH, AXIN2, FFAR4, LEF1, BMP4
